Paper: PMC2859101
Gene lists read by software from the paper's tables and supplementary files (Rummagene). Names were converted to human gene symbols, whatever the organism studied; row order is not kept.

Column: v1.xml-Table_1-Gene_Protein
Genes (7): IRF3 IL10 IRF7 CCL5 IL6 MMP3 TNF
